Paper: PMC5635685
Gene lists read by software from the paper's tables and supplementary files (Rummagene). Names were converted to human gene symbols, whatever the organism studied; row order is not kept.

Column: mBio.00917-17.nxml--Cytokine_or_chemokine
Caption: The average cytokine levels in 14 donors at 24 h postinfection are shown in **Table 2**  Average increase in cytokines and chemokines 24 h after KSHV infectionMock-infected cellsFGF-BasicIL-1βG-CSFIL-10IL-13IL-6IL-12RANTESEotaxinIL-17AMIP-1αGM-CSFMIP-1βIL-15EGFIL-5HGFVEGFIFN-γIL-17FIFN-αIL-9IL-1raTNF-αIL-3IL-2IL-7IP-10IL-2RIL-22MIGIL-4IL-8
Genes (20): CCL5, CXCL10, CXCL9, EGF, HGF, IL10, IL13, IL15, IL17A, IL17F, IL1RN, IL2, IL22, IL3, IL4, IL5, IL6, IL7, IL9, VEGFA
